Source: Rummagene, which extracts columns of genes from supplementary tables. Genes are given as human symbols even where the study used another organism, and not in the table's order.

Genes (2410): AADAT AAMP AARSD1 ABCA1 ABCB5 ABCE1 ABHD13 ABHD14B ABHD17C ABHD3 ABHD4 ABHD5 ABLIM2 ABTB2 ABTB3 ACAA1 ACAA2 ACADSB ACAP2 ACAT1 ACO1 ACO2 ACOT11 ACSL4 ACSM3 ACTC1 ACTN1 ACTR2 ACTR3 ACTR5 ACTRT3 ADAM11 ADAM23 ADAMTS19 ADAMTS6 ADAR ADAT1 ADCK2 ADCY1 ADD1 ADD2 ADGRG6 ADGRL2 ADGRL3 ADHFE1 ADI1 ADM ADO ADPRS ADSS1 AFAP1 AGAP1 AGAP3 AGPAT3 AHSA1 AIFM1 AK1 AK4 AK8 AKIP1 AKIRIN2 AKT1 AKT2 ALAS1 ALDH5A1 ALPL ALYREF AMBN AMER1 AMMECR1 AMOTL1 ANAPC10 ANAPC15 ANKH ANKIB1 ANKLE2 ANKRD1 ANKRD13A ANKRD13B ANKRD16 ANKRD18A ANKRD18B ANKRD20A1 ANKRD44 ANKRD50 ANKRD6 ANKS1A ANO6 ANTXR2 ANXA6 AP1B1 AP1G1 AP1S1 AP3S1 AP5Z1 APBA1 APEX1 APH1B APLN APMAP APOL4 APOLD1 AQP7 ARCN1 AREL1 ARF1 ARFGAP3 ARFGEF2 ARG2 ARHGAP10 ARHGAP19 ARHGAP21 ARHGAP44 ARHGAP6 ARHGDIA ARHGEF1 ARHGEF19 ARHGEF9 ARID5A ARL17B ARL2BP ARL4C ARL4D ARMC10 ARMCX5 ARMH3 ARNT ARNT2 ARPC2 ARPC4 ARPC5 ARPC5L ARPIN-AP3S2 ARV1 ASB1 ASB7 ASCC2 ASCC3 ASH1L ASH2L ASIC3 ASL ASMTL ASPHD2 ASS1 ASTE1 ASXL3 ATAD2 ATAD2B ATG13 ATG3 ATG4D ATG9A ATL3 ATN1 ATP11B ATP2A2 ATP5F1C ATP5PF ATP6AP1 ATP6V1B2 ATP6V1E1 ATP7A ATP7B ATP9A ATRN ATXN7L3 AVPI1 AXIN2 AXL B3GALNT1 B3GALT6 B3GAT1 B3GLCT B3GNT5 B4GALT1 B4GALT3 B4GALT5 BACE1 BACH1 BAG3 BAG5 BAIAP2 BAIAP2L1 BASP1 BCAR1 BCCIP BCL2 BCLAF1 BCOR BCS1L BEGAIN BEND5 BIVM BLACAT1 BLOC1S3 BLTP3B BMF BMPR1B BMPR2 BNIP1 BNIP2 BNIP3 BOP1 BRD3 BRD9 BRPF1 BRPF3 BSN BTBD3 BTBD6 BTF3 BTN2A1 BUD23 BYSL BZW1 C11orf24 C17orf58 C19orf47 C19orf53 C1QTNF1 C1S C1orf198 C1orf226 C1orf53 C2CD2L C2CD4C C3orf70 C6orf141 C6orf89 C8orf58 C8orf76 C8orf82 C9orf72 C9orf78 CABCOCO1 CACNA1E CACNG7 CADM4 CALCB CALM1 CALR CALU CAMK1G CAMK2D CAMK2N1 CANT1 CANX CAP1 CAPN10 CAPN2 CAPN5 CAPN6 CAPNS1 CAPS2 CAPZA1 CARMIL2 CASC3 CASP2 CASZ1 CAT CBFB CBL CBLB CBLL1 CBX3 CBX4 CBX6 CBY1 CCAR2 CCBE1 CCDC12 CCDC124 CCDC160 CCDC167 CCDC174 CCDC180 CCDC25 CCDC38 CCDC40 CCDC47 CCDC59 CCDC60 CCDC74A CCDC80 CCDC82 CCDC85C CCDC88C CCDC91 CCDC97 CCKBR CCN2 CCNK CCSER2 CCT7 CD151 CD276 CD2BP2 CD40 CD55 CD58 CD74 CD81 CD83 CD99 CD99L2 CDC14B CDC25A CDC37 CDC42 CDC42BPA CDC5L CDCA7L CDH11 CDH23 CDHR3 CDK16 CDK18 CDK2AP1 CDKL5 CDKN1B CDKN2B CDKN2C CDON CDR2 CDT1 CDV3 CDYL CEACAM21 CEBPG CEBPZ CELF1 CELF2 CENPL CENPVL3 CEP112 CEP170 CEP20 CEP85L CERS1 CERS4 CERS6 CES2 CETN3 CFAP144 CFAP221 CFAP251 CFAP276 CFAP300 CFAP46 CFAP91 CFAP92 CFL1 CFL2 CGGBP1 CGREF1 CHAF1B CHD8 CHERP CHGA CHKA CHMP4A CHMP4B CHMP6 CHN1 CHPF2 CHRDL1 CHST10 CHST12 CHST3 CHST7 CHST9 CHSY1 CHSY3 CHTOP CIAO1 CIMIP2B CIPC CISD3 CITED4 CIZ1 CKAP2L CKAP4 CKLF CLDN10 CLDN6 CLK3 CLPB CLPTM1 CLPTM1L CLPX CLTC CLTCL1 CLVS1 CLYBL CMAS CMTM1 CMTM3 CNIH3 CNN1 CNOT10 CNOT3 CNP CNPPD1 CNPY3 CNRIP1 CNTFR CNTN1 CNTN4 CNTNAP2 CNTNAP3C COBLL1 COCH COG4 COL26A1 COL4A6 COL6A1 COMT COPA COPB2 COPG1 COPG2 COPS5 COPS7A CORO1C CORO2B COTL1 COX17 COX20 COX5A CPEB4 CPS1 CPSF2 CPSF7 CPXM1 CRABP2 CRACR2B CRAT CREB3L2 CRELD2 CRISPLD1 CRK CRLF1 CRPPA CRTAP CRTC3 CRYZ CS CSGALNACT2 CSNK1D CSRNP2 CSRP2 CSTF2T CTBP2 CTC1 CTDNEP1 CTDSP2 CTIF CTNND1 CTNND2 CTNS CTSA CTSO CUL5 CWC15 CX3CL1 CXXC1 CXXC4 CXorf38 CYBA CYP27A1 CYP2C8 CYP39A1 CYP4V2 CYSTM1 CYTH1 CYTH3 CYYR1 DAB1 DACH1 DACH2 DACT3 DAD1 DAP DAP3 DAPK1 DBN1 DBNDD1 DBNDD2 DBNL DCAF1 DCAF11 DCAF12L2 DCAF13 DCAF7 DCAKD DCBLD1 DCHS1 DCLK2 DCP1A DCTD DCTN2 DCTN5 DCTN6 DDAH1 DDB1 DDIT4L DDOST DDX1 DDX10 DDX19A DDX21 DDX3X DDX56 DECR1 DEGS1 DEK DENND2B DENR DGCR6L DGKZ DHPS DHRS11 DHRS4 DHRS4L2 DHTKD1 DHX29 DHX37 DHX8 DIAPH1 DICER1 DIO2 DIO3 DIP2C DIS3 DISC1 DISP1 DLC1 DLGAP3 DLK1 DLL1 DLL3 DLX2 DLX5 DLX6 DMKN DMRTA1 DNAAF4 DNAI3 DNAJA1 DNAJB11 DNAJB12 DNAJB6 DNAJC13 DNAJC14 DNAJC17 DNAJC21 DNAJC3 DNAJC5 DNAJC7 DNASE2 DNM3 DNMT1 DNTTIP1 DOCK1 DOCK5 DOCK9 DOK3 DPH1 DPH3 DPM1 DPP9 DPY19L1 DR1 DRAP1 DRC11 DROSHA DRP2 DSC2 DSG2 DSN1 DSP DTD2 DTX4 DUS3L DUSP7 DYNLT3 DYRK2 DYRK3 E2F6 EBF1 EBF4 ECD ECEL1 ECPAS ECRG4 EDNRA EEF1AKMT1 EEF1E1 EEF2KMT EEFSEC EFEMP1 EFHD1 EFHD2 EFNA1 EFNB3 EFR3A EFTUD2 EGF EGFR EHD4 EID1 EIF1 EIF1AD EIF2A EIF2AK2 EIF2B3 EIF2D EIF2S1 EIF3B EIF3C EIF3J EIF4A3 EIF4G1 EIF4G2 EIF5 ELAC1 ELAVL1 ELF1 ELK3 ELL ELMO2 ELOA ELOC ELOVL4 EMC7 EME2 EN1 ENDOD1 ENKUR ENO2 ENOPH1 ENOX2 ENPP1 ENTPD6 EOLA1 EP400 EPB41L1 EPB41L2 EPB41L4B EPC1 EPHA4 EPHA7 EPM2AIP1 EPN2 EPOP EPS15L1 EPS8 EPS8L1 ERCC3 ERGIC1 ERGIC2 ERLIN1 ERMP1 ERO1B ERRFI1 ESD ESS2 ETFB ETFDH ETNK2 ETV6 EVA1B EVC EVI5 EWSR1 EXOC2 EXOC3 EXOC7 EXOSC4 EXOSC6 EXT2 EYA2 F11R FAAH FADS2 FAF2 FAHD2A FAM114A2 FAM120A FAM133B FAM168B FAM171B FAM177A1 FAM184A FAM193A FAM20B FAM219A FAM241B FAM3A FAM3C FAM89A FARSA FAS FAT1 FAT4 FBF1 FBRS FBXL18 FBXO27 FBXO44 FBXO45 FBXO9 FBXW5 FCHSD2 FDFT1 FEM1A FEM1B FER FERMT2 FEZ1 FEZF1 FEZF2 FGD5 FGF8 FGFR1 FGFR1OP2 FHIP1A FIGNL1 FILIP1 FKBP14 FLI1 FLOT2 FN3KRP FNBP1 FNDC3B FOXC1 FOXG1 FRAT2 FREM1 FREM2 FRMD6 FRMPD3 FRS2 FRZB FSCN1 FTH1 FTL FTO FUBP1 FUBP3 FUT4 FXR2 FYN FZD2 FZD4 FZD5 FZD8 FZR1 GADD45G GAL3ST4 GALK1 GALNT10 GALNT2 GALNT4 GALT GANAB GARIN5A GART GAS2 GASK1A GASK1B GATAD2A GBA1 GBE1 GBF1 GCA GCH1 GCHFR GDAP1 GDPGP1 GGA3 GHRH GIPC1 GIT1 GLB1L2 GLCE GLDC GLE1 GLG1 GLI2 GLIPR1 GLRB GLRX GLRX2 GLYATL1 GLYR1 GMEB1 GMPS GNA12 GNA13 GNAI1 GNAI3 GNAQ GNB2 GNB4 GNG11 GNG12 GNG2 GNG7 GNS GOLGA5 GOLM2 GOLT1B GORASP1 GOSR1 GOSR2 GOT1 GPATCH1 GPATCH11 GPATCH3 GPATCH4 GPC1 GPC3 GPC4 GPC6 GPHRA GPM6B GPR137B GPR153 GPR160 GPRC5C GPSM2 GPX7 GRHL3 GRK2 GRM3 GRSF1 GRWD1 GSK3A GSN GSPT1 GSTO1 GTF2A1 GTF2H1 GTF2H2 GTF3C1 GTPBP1 GTPBP4 GTPBP6 GUCD1 GYG1 GYPC GYS1 H1-2 H2BC3 H2BW2 H3C11 H4C13 H4C6 HARS1 HAUS7 HCFC1 HDAC2 HDAC9 HDC HDX HEATR3 HEG1 HENMT1 HERC2 HES5 HEXA HEY1 HEY2 HGH1 HIP1 HIPK2 HIPK3 HK1 HLA-A HLA-C HLA-DPB1 HLTF HM13 HMCN1 HMGA2 HMGB1 HMGCLL1 HMGXB4 HMSD HNMT HNRNPDL HNRNPK HNRNPR HNRNPUL1 HPCAL1 HPSE2 HRAS HSD17B14 HSD17B4 HSD17B8 HSDL2 HSP90AB1 HSP90B1 HSPA12B HSPA1B HSPA4 HSPA5 HSPA8 HSPA9 HSPD1 HSPE1-MOB4 HSPH1 HYAL3 HYI HYPK IAH1 IBTK ID4 IDE IER2 IER5 IER5L IFI35 IFI6 IFIT5 IFITM1 IFNGR1 IGDCC3 IGF1R IGF2BP3 IGFBP3 IGFBP5 IGSF1 IK IKBKE IL1RAP IL6ST ILK IMMT INAFM2 ING1 INPP1 INPP4B INPP5J INTS5 IPO11 IPO13 IPO7 IQCE IQGAP1 IQGAP2 IQSEC1 IQSEC2 IREB2 IRS1 IRS4 ISG20L2 ITFG1 ITGA2 ITGA7 ITM2C ITPK1 ITPRIP IVD JADE3 JAG1 JAK1 JAM2 JAM3 JARID2 JCAD KARS1 KAT5 KATNA1 KATNAL2 KCNG1 KCNK2 KCNS3 KCTD10 KCTD11 KCTD12 KCTD15 KCTD2 KCTD20 KDELR2 KDM1B KDM5A KDR KHDRBS3 KHSRP KIAA1755 KIAA2013 KIDINS220 KIF26B KIF2A KIF3B KIF4A KIFAP3 KIFC1 KIRREL2 KLC1 KLF12 KLF3 KLHDC10 KLHDC8A KLHDC9 KLHL15 KLHL25 KLHL29 KLHL42 KLHL7 KLHL9 KLRD1 KMT2C KMT5A KMT5B KNOP1 KPNA1 KPNA3 KPNA6 KPNB1 KRR1 KRT18 KRT8 KSR1 L3MBTL2 LAMA1 LAMA5 LAMB1 LAMB2 LAMC1 LAMTOR5 LANCL2 LARGE2 LARP1B LARP4B LASP1 LATS1 LDLR LDLRAP1 LEMD2 LEMD3 LETM2 LGI1 LGR5 LHFPL6 LIG1 LIMA1 LIMD1 LIN7A LINGO1 LIPA LIPG LITAF LLGL2 LMF1 LMF2 LMNB2 LMO7 LMTK2 LNPEP LNPK LPAR4 LPCAT1 LPIN2 LRATD1 LRCH1 LRCH3 LRFN1 LRFN4 LRP2 LRP3 LRP8 LRRC10B LRRC17 LRRC3 LRRC47 LRRC4B LRRC4C LRRC59 LRRC8A LRRCC1 LRRFIP1 LRTOMT LRWD1 LSAMP LSM11 LSM14A LSM2 LTBP1 LTBP3 LTN1 LTV1 LYAR LYPD6 LYRM2 LYZ MACIR MACROD2 MACROH2A1 MAD1L1 MADD MAFF MAGED4B MAGOHB MAK MALT1 MAMDC2 MAML2 MAML3 MAMLD1 MAN2A2 MAN2B2 MAOA MAP1S MAP2 MAP3K20 MAP3K21 MAP3K8 MAP4 MAP7D3 MAPK10 MAPK11 MAPK12 MAPK15 MAPK9 MAPKAPK3 MAPKBP1 MAPRE1 MARCHF6 MARCHF8 MARCKS MARK2 MARS2 MARVELD1 MAST1 MATN2 MAX MAZ MBD1 MBD6 MBIP MBLAC2 MBTPS1 MCEE MCM2 MCTS2 MDC1 MDFI ME3 MEAK7 MECOM MED1 MED12 MED13 MED13L MED17 MED22 MED27 MEGF9 MEIS2 MEIS3 MELTF MESD METRNL METTL16 METTL24 MEX3B MEX3C MFHAS1 MFN2 MFNG MFSD1 MGAT1 MIA3 MICA MID1 MID1IP1 MID2 MIEF1 MINDY3 MIOS MLEC MLH1 MLH3 MLLT3 MLX MLYCD MMAA MMACHC MMP16 MMP2 MMP25 MMUT MNT MON1A MON1B MORF4L1 MORF4L2 MOSPD1 MPC1 MPHOSPH6 MPP3 MPPED1 MRFAP1 MRGBP MRM2 MROH1 MRPL35 MRPL39 MRPS14 MRPS17 MRPS35 MRPS6 MSANTD3 MSH5 MSH6 MSL3 MSN MSRA MSRB2 MT-CYB MT-ND5 MT2A MTDH MTMR1 MTMR2 MTPN MTRES1 MTREX MTSS1 MTUS1 MUC12 MUSTN1 MVB12B MVK MX1 MXD3 MYCBP2 MYCL MYDGF MYH3 MYL12A MYLIP MYO16 MYO5C MYO9A MYOF MYORG NAA25 NAA60 NAB2 NABP1 NABP2 NACC2 NAGK NAGPA NAP1L4 NAPRT NARS1 NAT14 NAV1 NAV2 NAV3 NBN NCALD NCAM1 NCBP1 NCBP2 NCLN NCOA5 NCOA6 NCR3LG1 NDE1 NDNF NDRG1 NDRG2 NDRG3 NDST3 NDUFA8 NDUFB10 NDUFS2 NDUFS4 NDUFV1 NDUFV2 NDUFV3 NEBL NEDD9 NELFA NELFCD NELFE NET1 NF2 NFATC1 NFE2L1 NFIC NFYA NHSL1 NHSL2 NIBAN1 NID2 NINJ1 NIP7 NIPAL2 NISCH NLRP2 NMB NME1-NME2 NMT1 NNAT NOC2L NOC3L NOG NOL10 NOLC1 NOMO1 NOMO3 NOP14 NOP16 NOP58 NOS1AP NOS2 NOTCH2NLC NOVA1 NPC2 NPIPA9 NPY2R NR2F1 NRBP2 NRDE2 NRF1 NRGN NRSN2 NRTN NSD1 NSFL1C NSUN2 NSUN3 NSUN4 NSUN7 NT5E NTAN1 NUBP1 NUBP2 NUDCD3 NUDT12 NUDT21 NUDT3 NUDT6 NUFIP2 NUP188 NUP214 NUP43 NUP50 NUP62 NUP88 NXN OAF OCLN ODAD2 ODF2 OGDH OGFR OLFML3 ONECUT1 OPA3 ORAI1 OS9 OSGIN2 OSTF1 OTUB2 OTUD1 OTX1 OTX2 OVCA2 P3H2 P3H4 P4HA1 P4HB PABIR1 PABPC4L PABPC5 PACS1 PACSIN2 PAK1 PAK1IP1 PALM2AKAP2 PANK1 PANK4 PANX1 PAQR4 PAQR7 PARD6A PARP12 PATL1 PAXIP1 PBRM1 PBX1 PBX3 PBX4 PCBP1 PCDH1 PCDH19 PCDHA3 PCDHB11 PCDHB13 PCDHB14 PCDHB15 PCDHB16 PCDHB5 PCDHGA9 PCDHGB1 PCDHGB6 PCDHGC3 PCDHGC4 PCGF5 PCM1 PCMT1 PCSK4 PCSK5 PCYT1A PDAP1 PDCL PDE4B PDGFB PDGFC PDHA1 PDIA3 PDIA4 PDIA5 PDIA6 PDK3 PDLIM1 PDLIM5 PDS5B PDSS2 PDZD2 PDZD8 PEAR1 PEDS1 PELI1 PELP1 PERP PES1 PEX11B PEX3 PFAS PFDN6 PFKFB3 PGCKA1 PHACTR4 PHC3 PHF12 PHF2 PHF20L1 PHF21A PHF21B PHF8 PHLDA1 PHLDA2 PHLDB2 PHLPP1 PHYHD1 PI4KA PIANP PICALM PIGT PIGX PIK3AP1 PIK3C2B PIK3CB PIK3R2 PIM3 PIN1 PIP4K2B PIPOX PIR PITPNA PITPNB PJA2 PKD1 PKDCC PKM PKNOX2 PLA2G7 PLAGL1 PLAT PLAU PLAUR PLCB1 PLCB2 PLEKHA1 PLEKHD1 PLEKHF2 PLEKHH3 PLEKHJ1 PLEKHM1 PLOD1 PLOD2 PLRG1 PLS1 PLTP PLXNB2 PLXNC1 PMAIP1 PML PMM1 PMS2 PNMA2 POC5 PODXL2 POFUT4 POGLUT3 POLA1 POLDIP2 POLDIP3 POLH POLK POLR1B POLR1G POLR2A POLR2B POLR2E POLR2J3 POLR3A POLR3B POLR3D POM121 POM121C POMP PON2 POPDC2 POR PPAN PPARD PPFIA2 PPHLN1 PPIB PPIC PPIL2 PPM1A PPM1B PPM1F PPP1R12B PPP1R15A PPP1R15B PPP1R16A PPP1R3F PPP1R7 PPP1R8 PPP1R9B PPP2R1A PPP2R2B PPP2R2D PPP2R5D PPP3R1 PPP4R1 PPP4R4 PPP6R2 PPT2 PQBP1 PRC1 PRDM10 PRDM11 PRDM2 PREB PREP PRICKLE2 PRKACA PRKAG1 PRKAR1A PRKCD PRKD3 PRMT2 PRMT6 PROCR PROSER2 PRPF18 PRPF19 PRPF4 PRPF8 PRPSAP1 PRR11 PRR16 PRR4 PRRC2A PRRC2C PRSS23 PSD3 PSMA1 PSMA3 PSMC1 PSMC3 PSMC3IP PSMC5 PSMC6 PSMD1 PSMD12 PSMD13 PSMD3 PSMD4 PSMD6 PSMD8 PSMD9 PSME3IP1 PSME4 PTEN PTOV1 PTPA PTPN11 PTPN2 PTPN5 PTPN9 PTPRA PTPRG PUM3 PURA PWWP3A PWWP3B PXK PXMP2 PYROXD1 QKI QSOX2 R3HCC1 RAB11FIP1 RAB14 RAB15 RAB18 RAB1A RAB21 RAB35 RAB38 RAB39A RAB6A RAB7A RABEP1 RABEPK RABL3 RAC1 RALB RALGAPB RANBP10 RANBP3 RANBP9 RAP1A RAP1GDS1 RAP2C RAPGEF1 RAPH1 RASA1 RASA3 RASA4B RASAL2 RASSF3 RASSF7 RASSF8 RB1 RBCK1 RBM11 RBM22 RBM26 RBM3 RBM33 RBM39 RBM8A RBMS3 RBMXL1 RBPMS2 RBSN RCC2 RCL1 RDH5 RELL1 REPS1 RER1 RETREG2 REV1 REXO1 REXO5 RFC1 RFLNB RFTN2 RGL1 RGL2 RGP1 RGS10 RGS16 RGS3 RHOA RHOB RHOBTB3 RIBC2 RIC3 RIMBP2 RIN3 RIOK1 RIPK1 RLIM RLN2 RMDN3 RND1 RNF126 RNF138 RNF150 RNF185 RNF216 RNF217 RNF24 RNF41 RNFT1 ROBO1 ROBO2 ROBO3 ROR2 RPL17-C18orf32 RPL7L1 RPN1 RPP21 RPS17 RPS6KA5 RPS6KB1 RPS6KC1 RPTOR RPUSD1 RRAGA RRAS RRP36 RRP7A RRP8 RRP9 RSAD1 RSPRY1 RTF2 RTL1 RTL5 RTL8B RTL8C RUVBL1 RUVBL2 RWDD1 S100A6 SACK1G SACM1L SACS SAMD1 SAMD4B SAMD8 SAP30L SARS1 SAT1 SATB2 SBDS SC5D SCARF2 SCFD1 SCFD2 SCG3 SCGN SCRN1 SCUBE1 SCYL1 SDC3 SDCCAG8 SDE2 SDF2L1 SDK1 SEC11C SEC14L1 SEC16A SEC24A SEC24D SEC31A SEC61A1 SEC61A2 SEC61G SECISBP2 SEL1L SEL1L3 SELENBP1 SELENON SELENOS SEMA3A SEMA3D SEMA5A SEPHS1 SEPTIN11 SEPTIN2 SEPTIN4 SEPTIN5 SEPTIN6 SEPTIN7 SEPTIN9 SERBP1 SERF1A SERPINB6 SERPINE1 SERPINF1 SERPINH1 SERTAD2 SERTAD4 SET SETBP1 SETMAR SF3A2 SF3A3 SF3B2 SF3B4 SFPQ SFSWAP SFT2D1 SFXN5 SGCE SH2B1 SH2B2 SH3BGRL SH3BGRL2 SH3BGRL3 SH3BP2 SH3BP5 SH3BP5L SH3GLB1 SH3PXD2B SHC2 SHC3 SHCBP1 SHISA2 SHISAL2B SHOX2 SHROOM2 SHROOM4 SHTN1 SIAE SIK1 SIN3A SIN3B SIPA1L2 SIRPA SIRT3 SIX3 SIX5 SKA1 SKA2 SKIC8 SKIDA1 SLC12A2 SLC13A3 SLC16A1 SLC1A2 SLC22A23 SLC22A31 SLC23A2 SLC25A11 SLC25A15 SLC25A25 SLC25A44 SLC25A5 SLC25A53 SLC25A6 SLC27A2 SLC27A4 SLC29A2 SLC2A10 SLC2A12 SLC30A4 SLC35B1 SLC35B3 SLC35C1 SLC35D1 SLC35E3 SLC35F1 SLC35F4 SLC35F6 SLC35G2 SLC38A12 SLC39A3 SLC39A8 SLC43A1 SLC44A1 SLC45A4 SLC4A2 SLC4A4 SLC71A2 SLC8A1 SLCO4A1 SLF2 SLFN12 SLFN13 SLFNL1 SMARCA1 SMARCE1 SMC2 SMIM12 SMNDC1 SMOC1 SMOX SMPD1 SNAI2 SNAPC5 SNCA SND1 SNRNP200 SNRNP25 SNRPB2 SNRPD1 SNTA1 SNUPN SNW1 SNX27 SNX3 SNX4 SNX8 SOBP SORBS1 SORCS1 SOSTDC1 SOWAHC SOX12 SOX13 SOX6 SOX9 SP8 SPATS2L SPCS3 SPIN4 SPINDOC SPIRE1 SPON1 SPOP SPOUT1 SPRED1 SPRED2 SPRING1 SPRY2 SPSB4 SPTAN1 SPX SQLE SRCAP SREBF2 SRF SRGAP1 SRGAP2 SRGAP2C SRP54 SRP68 SRPK2 SRRT SSBP4 SSC4D SSH3 SSR1 SSR3 SSRP1 ST13 ST3GAL4 ST6GALNAC3 ST6GALNAC5 ST7 ST8SIA4 STAC STAM2 STAP2 STARD4 STARD8 STAT3 STC1 STIL STIM2 STIP1 STK26 STK35 STK39 STMN3 STON2 STOX2 STRN4 STT3A STUB1 STX10 STX12 STXBP2 STXBP5L SUB1 SUCLG1 SUGT1 SUN1 SUN2 SUPT16H SUPT20H SURF4 SYAP1 SYBU SYMPK SYNCRIP SYNE1 SYNGR2 SYNJ1 SYNPO SYNRG SYT10 SYVN1 SZRD1 TAB3 TACC2 TAF12 TAF2 TAF3 TAF4 TAF5L TAGLN2 TAL2 TAMALIN TANC2 TANGO2 TAOK3 TARDBP TARS1 TASOR2 TBC1D10A TBC1D24 TBC1D9B TBL3 TBX1 TCEA1 TCEAL3 TCEANC TCF12 TCF19 TCF25 TCF7L2 TCP11L1 TDRD3 TEK TELO2 TENT4A TES TET3 TEX15 TEX2 TEX264 TFE3 TFIP11 TFPI TGFB1 TGFB2 TGFBR1 TGFBR2 TGM2 TGOLN2 TH THAP1 THAP4 THG1L THRAP3 THUMPD1 TIAL1 TIGD6 TIGD7 TIMELESS TIMM21 TIMM8B TIMP2 TIPIN TIRAP TK2 TKTL1 TLCD4 TLCD4-RWDD3 TLE4 TLL2 TLN1 TLN2 TM2D3 TM4SF19 TMBIM4 TMC6 TMEM126A TMEM127 TMEM131L TMEM144 TMEM158 TMEM17 TMEM18 TMEM185B TMEM198 TMEM200C TMEM201 TMEM214 TMEM229A TMEM250 TMEM255A TMEM263 TMEM268 TMEM37 TMEM39B TMEM43 TMEM47 TMEM52 TMEM67 TMEM70 TMEM74 TMEM94 TMOD3 TMPO TMSB15A TMSB4X TMTC1 TMX2 TMX4 TNFRSF1A TNFRSF21 TNIK TOLLIP TOMM40 TOMM40L TOPBP1 TP53I11 TP53RK TPD52 TPM3 TPM4 TRA2A TRAF3IP2 TRAF4 TRAF5 TRAFD1 TRAM2 TRAPPC11 TRAPPC12 TRERF1 TRIB2 TRIM2 TRIM25 TRIM27 TRIM28 TRIM4 TRIM41 TRIM9 TRIP12 TRMO TRMT1L TRMT6 TRMT61A TRPS1 TRRAP TSC22D2 TSLIG3C TSN TSNAX TSPAN11 TSPAN14 TSPAN33 TSPYL5 TSSC4 TTC21B TTC38 TTC39C TTL TTLL4 TTYH3 TUBB2A TUBB2B TUBB6 TUBGCP2 TUBGCP3 TUNAR TWSG1 TXNDC16 TXNDC9 TYSND1 TYW1 TYW1B UBA2 UBALD1 UBAP1 UBAP2L UBE2A UBE2E3 UBE2K UBE2L3 UBE2L6 UBE2Q2 UBE2R2 UBE3B UBE3C UBE4A UBP1 UBTF UBXN2A UCHL5 UCK1 UCP2 UFD1 UFM1 UFSP2 UGGT1 ULK2 UNC5A UNC80 URGCP USB1 USF2 USF3 USP1 USP10 USP11 USP13 USP14 USP15 USP16 USP22 USP32 USP36 USP38 USP44 USP45 USP53 USP6NL USP7 USP9X UTP11 UTP14A UTP23 UXS1 VAMP8 VARS1 VBP1 VCAN VCL VCP VDAC1 VDAC3 VEZT VIPR2 VMA12 VMP1 VPS16 VPS26C VPS29 VPS35L VPS37C VPS41 VPS45 VPS4A VPS50 VPS51 VSTM4 VTI1B VWA1 VWCE WAPL WARS2 WASHC2C WBP11 WDR1 WDR20 WDR33 WDR44 WDR46 WDR55 WDR5B WDR82 WIPF1 WIPF3 WIZ WLS WNT5B WRNIP1 WSCD1 WWC2 WWC3 WWP2 XAB2 XPA XPNPEP1 XPO4 XRRA1 XXYLT1 XYLB XYLT1 YAP1 YARS1 YES1 YIPF4 YIPF5 YJU2 YKT6 YTHDF1 YWHAB YWHAG YWHAH YY1AP1 YY2 ZBED1 ZBED4 ZBTB1 ZBTB11 ZBTB12 ZBTB34 ZBTB48 ZC3H14 ZC3H15 ZC3H3 ZC3HAV1 ZCCHC2 ZCCHC24 ZCCHC3 ZCWPW1 ZDBF2 ZDHHC2 ZDHHC3 ZDHHC5 ZDHHC8 ZEB2 ZFP3 ZFP36 ZFP36L2 ZFP69B ZFPM2 ZFR ZFR2 ZFX ZFYVE16 ZFYVE21 ZHX2 ZHX3 ZIC2 ZIC5 ZKSCAN1 ZMAT2 ZMIZ1 ZMYM6 ZMYND11 ZMYND8 ZNF106 ZNF136 ZNF146 ZNF17 ZNF175 ZNF202 ZNF213 ZNF22 ZNF226 ZNF25 ZNF256 ZNF275 ZNF282 ZNF300 ZNF302 ZNF304 ZNF318 ZNF320 ZNF329 ZNF333 ZNF346 ZNF354A ZNF367 ZNF385B ZNF410 ZNF415 ZNF423 ZNF426 ZNF428 ZNF436 ZNF438 ZNF44 ZNF442 ZNF507 ZNF524 ZNF546 ZNF587 ZNF592 ZNF596 ZNF598 ZNF611 ZNF619 ZNF622 ZNF624 ZNF625 ZNF658 ZNF677 ZNF678 ZNF684 ZNF687 ZNF699 ZNF709 ZNF710 ZNF768 ZNF772 ZNF777 ZNF791 ZNF800 ZNF827 ZNF830 ZNF853 ZNF862 ZNF880 ZNRD2 ZNRF2 ZNRF3 ZSCAN2 ZSCAN25 ZSWIM6 ZSWIM8 ZXDC ZYX ZZEF1
Column: 13578_2025_1443_MOESM10_ESM.xlsx-HD-NSCs-Unnamed_1

Genes (1883): AAGAB AASDH AASDHPPT AASS ABCE1 ABHD13 ABHD17B ABHD18 ABITRAM ABLIM1 ABRACL ABRAXAS1 ABT1 ACAA2 ACADM ACAT2 ACER2 ACOT13 ACP1 ACTL6B ADAM22 ADAMTS19 ADAT2 ADGRA3 ADH5 ADIPOR2 ADO ADPRM ADSL ADSS2 AFG1L AFTPH AGBL4 AGPAT4 AGPAT5 AGTPBP1 AHCTF1 AIDA AIM2 AK8 AKAP19 AKIRIN1 AKR1C1 ALDH3A2 ALDH5A1 ALG10 ALG10B ALG13 ALG6 ALG8 AMACR AMD1 AMER1 AMMECR1 AMN1 AMPH ANAPC13 ANAPC4 ANAPC7 ANGEL2 ANKEF1 ANKRD10 ANKRD36B ANKRD46 ANO5 ANOS1 ANXA3 AP5M1 APAF1 APEX1 API5 AQR ARG2 ARHGAP11B ARHGAP19 ARHGAP28 ARHGAP44 ARHGAP5 ARK2C ARL5B ARL6IP6 ARMC1 ARMC2 ARMC8 ARMCX1 ARSG ASAH2 ASAH2B ASF1A ASNS ASNSD1 ASPHD2 ASPM ASTE1 ASTN1 ASXL3 ATAD5 ATE1 ATF2 ATG4C ATL2 ATM ATOSA ATP2C1 ATP5F1B ATP5MC2 ATP5MC3 ATP5MJ ATP5PB ATP5PO ATPAF1 ATPSCKMT ATR ATRIP ATXN7L3B B3GALT9 B4GALNT2 B4GALT6 BBS10 BBS12 BBS4 BBS7 BCAS2 BCCIP BCL7A BEX2 BEX5 BHMT BLM BLOC1S5 BLTP1 BLZF1 BMAL2 BMP4 BOD1 BORA BRAF BRIP1 BRIX1 BRWD1 BTBD8 BTG3 BTRC BUB1 C11orf71 C14orf132 C17orf75 C18orf21 C18orf54 C1orf56 C1orf74 C20orf96 C4orf46 C5 C5orf22 C6orf118 C6orf163 C6orf52 C9orf40 CA8 CACNA1E CACNA2D1 CACYBP CADM2 CADPS CALML4 CAMK4 CAMKMT CAMKV CAND1 CAPN6 CAPZA1 CASD1 CASP3 CAVIN4 CBR4 CBX3 CBX5 CCDC112 CCDC121 CCDC138 CCDC14 CCDC15 CCDC152 CCDC18 CCDC181 CCDC198 CCDC66 CCDC90B CCNA1 CCNA2 CCNB1 CCNB1IP1 CCNE1 CCNG2 CCNH CCNJ CCNT1 CCNT2 CCP110 CCSER1 CCT2 CCT3 CCT4 CCT5 CCT6A CCT8 CD200 CD24 CD2AP CDC123 CDC14B CDC16 CDC25C CDC26 CDC40 CDC5L CDC7 CDCA8 CDH18 CDH2 CDK13 CDK5R1 CDK5RAP1 CDK8 CDKAL1 CDKL2 CDO1 CDON CDS2 CEBPG CELF6 CENPE CENPH CENPL CENPQ CENPS CENPU CENPVL3 CENPW CEP126 CEP15 CEP290 CEP295 CEP43 CEP44 CEP55 CEP57 CEP57L1 CEP63 CEP70 CEP78 CEP83 CEPT1 CERS6 CES1 CETN3 CFAP20DC CFAP221 CFAP276 CFAP61 CFAP68 CFAP91 CHAMP1 CHCHD3 CHD1 CHEK1 CHN1 CHN2 CHORDC1 CHRDL1 CHRNA5 CHRNA7 CIAO2A CIMAP3 CISD2 CITED2 CKAP2 CLASP2 CLCN5 CLDN12 CLDND1 CLGN CLHC1 CLK2 CLNS1A CLUL1 CLVS1 CLVS2 CLYBL CMAS CMC1 CMPK2 CMSS1 CMTR2 CNBP CNKSR2 CNN3 CNOT1 CNOT7 CNOT9 CNRIP1 CNTLN COA1 COBLL1 COCH COP1 COPS3 COPS4 COPS5 COX17 COX20 COX7A2L COX7C COXFA4 CPE CPEB4 CPLANE1 CPS1 CPSF3 CPVL CPXM2 CREG1 CSE1L CSMD3 CSRNP3 CTNNA2 CTNNAL1 CTPS2 CUL2 CWC22 CWF19L2 CXADR CYB5B CYB5R4 CYCS CYFIP1 CYP2C8 CYP2U1 CYP51A1 CYRIB CYYR1 DAAM1 DACH1 DACH2 DARS2 DBF4 DBT DCAF1 DCAF12 DCAF13 DCDC1 DCLK1 DCLRE1A DCP2 DCPH1 DCUN1D4 DCX DDC DDI2 DDX20 DDX21 DDX52 DENND1B DENND6A DENR DEPDC1 DEPDC1B DERL2 DESI2 DGKH DGUOK DHFR DHX15 DHX29 DHX9 DIABLO DIAPH3 DICER1 DLAT DLD DLG3 DLGAP5 DMKN DMRTA1 DMXL2 DNAAF11 DNAAF2 DNAAF3 DNAH14 DNAH6 DNAH7 DNAJA1 DNAJB14 DNAJB9 DNAJC10 DNAJC15 DNAJC19 DNAJC2 DNAJC6 DNAL1 DOCK11 DOCK3 DOP1A DPH3 DPH5 DPP6 DRC11 DRC8 DSC2 DSCC1 DSG2 DTD1 DTWD1 DUS4L-BCAP29 DUSP11 DUSP12 DUSP16 DUSP19 DYDC2 DYNC1LI1 DYNC2H1 DYNLL1 DYNLT2B DYRK3 DZIP3 E2F3 E2F5 EAF1 EAPP EBAG9 EBF2 EBF3 ECI2 EDRF1 EED EEF1A1 EEF1AKMT1 EEF1B2 EEF1E1 EFCAB12 EFCAB13 EFCAB6 EFCAB7 EFEMP1 EFHC1 EFNA5 EFNB3 EGLN1 EI24 EID2 EIF1AX EIF2AK3 EIF2S2 EIF2S3 EIF4E3 EIF4EBP2 ELAPOR2 ELAVL2 ELAVL4 ELMOD2 ELOC ELOVL4 ELOVL6 ELP1 ELP2 ELP4 EML5 EMX2 ENOX2 ENPP2 ENTPD7 ENY2 EOMES EPB41 EPB41L4A EPB41L5 EPC1 EPHA4 EPHA6 EPHA7 EPRS1 ERBB4 ERC2 ERCC6L ERCC6L2 ERCC8 ERG28 ERGIC2 ERI1 ERI2 ERLIN1 ERV3-1 ESD ETAA1 ETF1 EXO1 EXOC6B EXOSC8 EXOSC9 EXTL2 EYA3 EYA4 EZH2 FADS1 FAF1 FAM111B FAM117B FAM135B FAM13A FAM13B FAM149B1 FAM217B FAM221A FAM222B FAM229B FAM81A FANCC FANCF FANCI FANCL FANCM FANK1 FARSB FASTKD1 FASTKD2 FAT4 FAXC FBXO16 FBXO28 FBXO3 FBXO38 FBXO45 FBXO7 FCF1 FDPS FDX1 FEM1C FEZF2 FGD6 FGF13 FGF17 FGF9 FH FIGNL1 FIRRM FKBP3 FKBP5 FNDC3A FNIP2 FNTA FOXG1 FRZB FSD1L FSTL5 FXN FZD4 GALP GANC GAREM1 GATAD1 GBE1 GCC2 GCNT2 GDA GDI2 GEMIN2 GEN1 GFM2 GGCT GHITM GIN1 GK GKAP1 GLI3 GLMN GLO1 GLRX3 GLUD2 GMNN GMPS GNAI3 GNAL GNG11 GNL3 GNPAT GNPNAT1 GPAM GPATCH2 GPBP1 GPCPD1 GPD2 GPHRA GPN1 GPR153 GPR180 GPR19 GPR27 GPR34 GPR63 GPR85 GRK3 GSTCD GSTM3 GTF2A1 GTF2F2 GTF2H2 GTPBP8 GUCY1B1 GUF1 GULP1 GXYLT1 H1-1 H1-6 H2AC14 H2AZ1 H2BC26 H2BC5 H2BW2 H3-3A H4C11 H4C2 H4C3 H4C4 H4C5 H4C6 H4C8 H4C9 HACD1 HACD3 HACE1 HADHB HAPSTR1 HARBI1 HAT1 HAUS1 HDAC2 HEATR1 HEATR5A HEATR5B HECTD2 HEMK2 HENMT1 HES5 HEYL HIBCH HINT3 HIVEP1 HJURP HMGA2 HMGB2 HMGCR HMGCS1 HMGN3 HMMR HNRNPA1L3 HOMER1 HOOK1 HPCAL4 HPF1 HPRT1 HSBP1 HSD17B12 HSD17B7 HSDL1 HSPA12A HSPA13 HSPA4L HSPA8 HSPA9 HSPE1 HSPH1 HUNK HUS1 HYDIN IARS1 IARS2 ICE2 IDI1 IFNAR1 IFRD1 IFT22 IFT52 IFT56 IFT70A IFT70B IFT88 IFTAP IGF2BP3 IKBIP IKZF2 IL17RB IL17RD IL1R1 ILDR2 ILF2 IMPA2 INA INIP INPP5F INSIG2 INSM2 INTS13 INTS2 INTS6L INTS7 INTS8 INTU IPO11 IPO5 IQCB1 IQCH IQCK ISCA2 ISOC1 ITGAE ITGB3BP IVNS1ABP JAGN1 JAM2 JKAMP JMY JRKL KANSL2 KATNAL1 KBTBD7 KCNC1 KCNE5 KCNH7 KCNH8 KCNJ16 KCNK1 KCNK10 KCNRG KCTD1 KCTD20 KDM1A KDM4D KDM6A KDM7A KHDC1 KHDRBS2 KIAA0408 KIAA0586 KIAA1191 KIAA1586 KIF11 KIF14 KIF18A KIF21A KIF23 KIF24 KIF3A KIF9 KIT KITLG KLHL14 KLHL28 KLHL8 KLRG1 KMT2E KNL1 KNTC1 KPNA2 KPNA3 KPNA4 KRABD4 KRABD5 KYAT3 LACTB2 LANCL1 LANCL2 LARP4 LARP7 LARS1 LATS1 LBR LCA5 LCLAT1 LCOR LCORL LGALSL LGI1 LGR5 LHX2 LHX9 LIG4 LIN28B LIN52 LIN9 LIX1 LMBRD2 LMLN LMO2 LNX2 LPAR4 LPCAT2 LRCH2 LRP11 LRP2 LRPPRC LRRC1 LRRC34 LRRC40 LRRC49 LRRC8B LRRC8C LRRC8D LRRC9 LRRCC1 LRRFIP2 LRRIQ1 LSM11 LSM12 LSM3 LSM5 LSM6 LTA4H LTV1 LXN LYRM9 LYSET LYSMD3 LZIC MAB21L2 MACROD2 MAGEL2 MAGI3 MAGOH MAGOHB MAL2 MALSU1 MAN2A1 MANSC1 MAP2 MAP3K7 MAP6 MAP9 MAPDA MAPK10 MAPK6 MAPRE1 MAPRE3 MARCHF1 MARCHF5 MARCHF6 MAT2A MAT2B MATCAP2 MATN3 MBD5 MBNL3 MBTD1 MBTPS2 MCCC2 MCM6 MCM8 MCMBP MCUB MDH1B ME2 MEAF6 MED14 MED23 MED6 MED7 MEST METAP1 METTL15 METTL17 METTL18 METTL24 METTL25 METTL2A METTL5 MEX3C MFF MFNG MFSD6 MGA MGST1 MGST2 MIB1 MICOS10 MINPP1 MIOS MIS12 MIS18A MIX23 MKRN3 MLLT11 MMADHC MMGT1 MMRN1 MMS22L MND1 MOB1B MOB3B MON2 MPHOSPH6 MPHOSPH9 MRE11 MRPL1 MRPL10 MRPL13 MRPL22 MRPL3 MRPL39 MRPL42 MRPL44 MRPL47 MRPL48 MRPL50 MRPL51 MRPS15 MRPS21 MRPS22 MRPS28 MRPS30 MRPS31 MRPS6 MRPS7 MRPS9 MRRF MSANTD2 MSH2 MSH3 MSMO1 MTBP MTERF3 MTF2 MTHFD2 MTHFD2L MTIF2 MTMR2 MTMR7 MTNAP1 MTPAP MTR MTRF1L MTUS2 MTX2 MTX3 MUC12 MXD1 MYCBP MYO16 MYO5C MYO6 MYO9A N4BP1 N4BP2 NAA15 NAA35 NAA50 NAB1 NAE1 NAF1 NANOS1 NAP1L5 NARS2 NAV3 NBAS NBDY NBEA NBPF1 NCALD NCAPG NCBP1 NCBP2 NCK1 NCR3LG1 NDC1 NDNF NDST4 NDUFA12 NDUFAB1 NDUFAF5 NDUFB3 NDUFB5 NDUFC1 NEBL NEIL3 NEK1 NELL1 NELL2 NEMF NETO2 NEUROD1 NEUROD4 NF1 NFATC3 NFXL1 NFYA NFYC NGLY1 NHEJ1 NHLH1 NHLH2 NHLRC2 NHLRC3 NHP2 NIFK NIPSNAP1 NIPSNAP3A NKAIN1 NKRF NKTR NLN NME5 NMU NNAT NOL11 NOL8 NOP58 NPEPPS NPIPA5 NPIPA6 NPM1 NPM2 NPRL2 NRAS NRG3 NRIP1 NRN1 NSD1 NSDHL NSG1 NSMCE2 NSMCE4A NSUN6 NT5C2 NT5C3A NT5C3B NTPCR NUDCD1 NUDCD2 NUDT11 NUDT15 NUDT21 NUDT6 NUF2 NUFIP1 NUP107 NUP153 NUP155 NUP160 NUP205 NUP37 NUP62CL NXT2 OARD1 OBI1 ODAD2 ODC1 OFD1 OGA OIP5 OLA1 OLIG3 OR4F17 ORC1 ORC3 ORC4 ORC5 OSBPL11 OSCP1 OSGEPL1 OSTC OTUD3 OTUD4 OTUD6B OTX1 OTX2 OXNAD1 P2RY1 P4HA1 PABIR2 PAICS PAIP2B PAK5 PALB2 PANK1 PANX1 PAPOLA PAPOLG PAQR3 PARD6B PARG PARL PARM1 PARN PARP11 PARP16 PARPBP PATJ PAX5 PAX6 PAX8 PAXIP1 PCDHB13 PCF11 PCGF5 PCM1 PCMT1 PCMTD2 PCNP PCNX4 PCP4 PCSK2 PDCD2 PDCD5 PDE10A PDE1A PDE3A PDE3B PDE7A PDS5A PDZD8 PEBP1 PELI1 PERP PEX1 PEX13 PGAP4 PGRMC1 PGRMC2 PHACTR2 PHACTR3 PHF10 PHF3 PHIP PHKA1 PHTF1 PHYHIPL PI4K2B PIERCE1 PIGF PIGK PIGM PIGU PIH1D2 PIK3R1 PIK3R3 PJA1 PKP2 PKP4 PLAA PLAAT1 PLAGL2 PLCL2 PLCXD2 PLEKHA1 PLEKHA3 PLEKHA8 PLGLB1 PLGRKT PLK4 PLP1 PLPBP PLPP5 PLXDC2 PMS1 PNISR PNPLA4 POGLUT1 POGLUT2 POLB POLD3 POLR2D POLR2G POLR2I POLR2K POLR3B POMP POP5 POU2F1 PPA1 PPAT PPIA PPID PPIH PPIL1 PPIP5K2 PPM1E PPOX PPP1R14C PPP1R15B PPP1R17 PPP1R3D PPP1R9A PPP2CB PPP2R1B PPP2R5E PRDM5 PRDX1 PRELID3B PREPL PRIM2 PRKAA2 PRKAB2 PRKACB PRKCI PRMT1 PRMT3 PRMT9 PROSER1 PRPF39 PRSS35 PRTG PRUNE2 PSAT1 PSD3 PSMA1 PSMA2 PSMA3 PSMA4 PSMA6 PSMB1 PSMC6 PSMD1 PSMD12 PSMD14 PSMD7 PSMG1 PTBP2 PTBP3 PTCD2 PTCD3 PTGER3 PTGES3 PTGR1 PTH2R PTP4A1 PTP4A2 PTPN1 PTPN12 PTPN13 PTPRH PTPRO PTS PTX3 PUM3 PURB PUS7L PVRIG PYGO1 QRSL1 QSER1 R3HCC1L RAB11FIP2 RAB28 RAB33A RAB38 RAB39A RAB3A RAB3B RAB3C RAB3GAP2 RAB3IP RAB40A RAB9B RAD23B RAD50 RAD51AP1 RAD51C RALGPS2 RALYL RAMAC RAN RANBP2 RAP2A RARS1 RASA2 RASGRP1 RBBP8 RBKS RBM11 RBM22 RBM27 RBM41 RBM45 RBM7 RBMS1 RBMX RBP1 RBX1 RC3H1 RCAN1 RCAN2 RCBTB2 RCN1 RCN2 RDM1 REEP1 RELCH RELN REPS1 RESF1 RFC3 RFC4 RFC5 RFT1 RFX3 RGPD6 RHBDD1 RHOU RIC3 RIC8B RIDA RIF1 RIMS1 RIMS3 RIOK1 RLF RLIM RMI1 RMND1 RNF150 RNF169 RNF175 RNF2 RNF228 RNF43 RO60 RORB RPA2 RPE RPF1 RPF2 RPGR RPL10A RPL21 RPL22L1 RPL23 RPL24 RPL27 RPL30 RPL31 RPL35A RPL36A RPL41 RPL5 RPL9 RPP30 RPRD1A RPRD1B RPS12 RPS13 RPS20 RPS21 RPS23 RPS29 RPS3A RPS5 RPS6KA3 RPS6KA6 RRAS2 RRM1 RSBN1 RSL24D1 RSPH3 RSPH4A RSPO3 RTCA RTKN2 RTL3 RWDD3 S1PR1 SACM1L SALL2 SAMD15 SAMTOR SASS6 SAV1 SAXO4 SAYSD1 SBNO1 SC5D SCAPER SCCPDH SCD SCG2 SCG3 SCGN SCML2 SDHAF3 SEC24A SEC24B SEC61B SECISBP2 SEH1L SELENOI SELENOK SEMA3F SENP1 SENP5 SENP6 SEPSECS SEPTIN10 SERF1A SERP2 SERPINA5 SETDB2 SETMAR SEZ6L SF3B4 SFT2D1 SGO1 SGO2 SGPP2 SH3BGRL2 SH3GL2 SHPRH SIMC1 SINHCAF SIRAL1 SIX3 SKP2 SLC12A2 SLC16A9 SLC17A6 SLC1A1 SLC1A6 SLC25A12 SLC25A13 SLC25A14 SLC25A24 SLC25A33 SLC25A4 SLC29A1 SLC2A13 SLC30A6 SLC35A3 SLC35G1 SLC38A1 SLC39A6 SLC39A9 SLC44A3 SLC44A5 SLC45A4 SLC46A1 SLC4A7 SLC6A15 SLC71A1 SLC7A3 SLC8A1 SLCO1A2 SLFN13 SLIRP SLIT2 SMAD4 SMAP1 SMARCA5 SMARCAD1 SMARCC1 SMC3 SMG7 SMIM10 SMIM15 SMIM20 SMIM8 SMKR1 SMOC1 SMS SMYD3 SNAP91 SNAPC3 SNAPIN SNRK SNRNP40 SNRNP48 SNRPA SNRPA1 SNRPB2 SNRPD2 SNRPE SNRPF SNRPG SNX10 SOCS4 SOS1 SOS2 SOX3 SP3 SP8 SPART SPAST SPATA17 SPDL1 SPINK9 SPOPL SPTLC3 SQLE SRFBP1 SRP9 SRPK1 SRRM4 SRSF1 SRSF12 SRSF7 SRSF8 SS18 SS18L2 SSB SSR3 SSX2IP ST18 ST6GALNAC3 ST7 ST8SIA3 STAC STAG1 STAMBP STARD3NL STARD4 STK26 STK38 STK39 STK4 STMN2 STMP1 STOX2 STPG1 STRADB STRBP STXBP5L STXBP6 STYX SUGT1 SULT1B1 SUMO2 SUPT3H SVBP SYDE2 SYNGR3 SYT14 SYT16 SYT5 SYT9 TADA1 TAF12 TAF13 TAF1A TAF1D TAF5 TAF9B TAGLN3 TAMM41 TARBP1 TASOR TATDN1 TBC1D31 TBCEL TBCK TBL1XR1 TBP TBPL1 TBR1 TCAIM TCEAL7 TCF4 TDRD3 TDRKH TEK TENT2 TENT4B TERF1 TESMIN TEX10 TEX30 TEX9 TFAM TFB2M TFDP2 TGDS TGFBR3 THAP10 THAP6 THNSL1 THOC1 THUMPD3 THYN1 TIGD2 TIMM10B TIMM8A TMCC3 TMED7 TMED7-TICAM2 TMED8 TMEFF1 TMEM116 TMEM135 TMEM14A TMEM14C TMEM167A TMEM168 TMEM169 TMEM170A TMEM177 TMEM178A TMEM209 TMEM212 TMEM216 TMEM237 TMEM242 TMEM245 TMEM254 TMEM255A TMEM258 TMEM260 TMEM33 TMEM35A TMEM41B TMEM70 TMEM74 TMEM97 TMPO TMSB15A TMSB15B TMTC1 TMX2 TNNI3 TNNT1 TNPO1 TNRC6C TOM1L1 TOMM5 TOMM6 TOMM70 TOP2A TOP2B TPD52 TPP2 TPR TRA2A TRA2B TRAPPC2 TRH TRIAP1 TRIM24 TRIM33 TRIM36 TRIM59 TRIM61 TRIM71 TRIP11 TRIP13 TRMT11 TRMT13 TRNT1 TSEN15 TSEN34 TSLIG3B TSPAN13 TSPAN15 TSPAN6 TSPYL4 TSTD2 TTC21B TTC39C TTC4 TTI1 TTK TUBE1 TUNAR TUT4 TXLNG TXN TXNL1 TYW5 U2AF1 U2SURP UBA2 UBE2D3 UBE2E3 UBE2N UBE2QL1 UBE2T UBE2V2 UBQLN1 UBQLN2 UBR3 UBTD2 UCHL3 UCK2 UGCG UGDH UHRF2 UNC13C UPF2 UQCRC2 UQCRFS1 UQCRH USF3 USP1 USP12 USP14 USP25 USP37 USP38 USP44 USP51 USP54 USP8 USP9X UTP11 UTP15 UTP20 UTP23 UTP6 VBP1 VDAC1 VDAC3 VEPH1 VEZT VIRMA VKORC1L1 VMA21 VPS13A VPS13C VPS35 VPS50 VRK2 VTA1 VWA8 WAPL WASF1 WASF3 WBP4 WDHD1 WDR17 WDR33 WDR35 WDR36 WDR43 WDR48 WDR5B WDR70 WDR72 WDR75 WDR89 WEE1 WNK3 WRN WTAP XPO4 XPO7 XPOT XRCC2 XRCC4 XRCC5 XRCC6 XTBD1 YARS2 YOD1 YPEL1 YPEL2 YRDC YWHAE ZBBX ZBED8L ZBTB10 ZBTB26 ZBTB33 ZBTB34 ZBTB35 ZBTB39 ZBTB41 ZBTB43 ZBTB44 ZBTB5 ZC2HC1A ZC2HC1C ZC3H12B ZC3H15 ZC3H8 ZCCHC12 ZCCHC17 ZCCHC7 ZCCHC9 ZDHHC13 ZDHHC20 ZDHHC21 ZDHHC6 ZFAND1 ZFHX4 ZFP3 ZFP62 ZFP69B ZFP82 ZFR ZHX1 ZIC1 ZIC2 ZIC3 ZIC4 ZIC5 ZKSCAN7 ZMAT1 ZMYM2 ZMYM6 ZNF107 ZNF114 ZNF124 ZNF132 ZNF138 ZNF146 ZNF148 ZNF182 ZNF195 ZNF197 ZNF207 ZNF215 ZNF23 ZNF232 ZNF260 ZNF273 ZNF280C ZNF292 ZNF300 ZNF334 ZNF33A ZNF33B ZNF37A ZNF385B ZNF391 ZNF415 ZNF429 ZNF43 ZNF443 ZNF451 ZNF480 ZNF484 ZNF485 ZNF493 ZNF507 ZNF514 ZNF518A ZNF519 ZNF551 ZNF559 ZNF564 ZNF569 ZNF600 ZNF607 ZNF608 ZNF610 ZNF620 ZNF664 ZNF675 ZNF678 ZNF680 ZNF681 ZNF708 ZNF718 ZNF730 ZNF732 ZNF736 ZNF737 ZNF770 ZNF800 ZNF804A ZNF836 ZNF84 ZNF852 ZNF883 ZNF891 ZNF892 ZNF91 ZNF92 ZNG1B ZNHIT3 ZNRF2 ZRANB2 ZRANB3 ZSCAN12 ZSCAN23 ZSCAN30 ZSCAN9 ZSWIM5 ZUP1 ZYG11B
Column: 13578_2025_1443_MOESM10_ESM.xlsx-KO-NSCs-KO-NSCs

Paper: PMC12239503 (part 4 of 5)
